Paper: PMC1971255
Gene lists read by software from the paper's tables and supplementary files (Rummagene). Names were converted to human gene symbols, whatever the organism studied; row order is not kept.

Column: 1750-1172-2-32.nxml--Gene_and_locus
Genes (5): ADAMTS2, B4GALT7, FLNA, PLOD1, TNXB
